Paper: PMC7025814
Source: Rummagene, which extracts columns of genes from supplementary tables. Genes are given as human symbols even where the study used another organism, and not in the table's order.

Column: v1.xml-Table_1-Nearest_Gene
Genes (10): ADCY2, ANK3, CACNA1C, LMAN2L, NCAN, PTGFR, SYNE1, TENM4, TRANK1, TRPC4AP
